Paper: PMC4131436
Gene lists read by software from the paper's tables and supplementary files (Rummagene). Names were converted to human gene symbols, whatever the organism studied; row order is not kept.

Column: TSWJ2014-348526.nxml--Label
Caption: fuzzy volume of seven kinds of neurons in data sets A and C (see **Table 4**)  Fuzzy volume of standard data in data set CC1C2C3C4C5C6C7
Genes (6): C6, C2, C7, C4A, C5, C3
